Paper: PMC5896112
Gene lists read by software from the paper's tables and supplementary files (Rummagene). Names were converted to human gene symbols, whatever the organism studied; row order is not kept.

Column: 13045_2018_Article_579.nxml--Target_genes
Caption: such as cell proliferation, metastasis, immune escape, and interaction with the tumor microenvironment. Table **1**  Exosomal miRNAs in HCC developmentCAT1, FTF2B, etc.ADAM10, IGF1R, CCNG1HBGF-5CDC42, TCF3, CDK2, etc.B4GALT3PBX3STMN1ERGIC3TAK1, TAB2, etc.QKI
Genes (6): QKI, STMN1, B4GALT3, FGF5, ERGIC3, PBX3
